Gene lists read by software from the paper's tables and supplementary files (Rummagene). Names were converted to human gene symbols, whatever the organism studied; row order is not kept.

Genes (14): ABCC2, ACKR1, AGER, AGR3, AIF1, AKR1B10, AKR1C1, AKR1C2, ANKRD28, ASCL1, ATF3, ATF4, ATF6, ATG7
Column: 41467_2025_64990_MOESM1_ESM.pdf-14-Unnamed_1

Genes (14): ABL1, ABL2, ACACB, ACE, ACKR1, ACKR3, ACKR4, ACP5, ACTA2, ACTG2, ACVR1, ACVR1B, ACVR2A, LMTK1
Column: 41467_2025_64990_MOESM1_ESM.pdf-14-Unnamed_2

Genes (33): ANKRD30A, APOBEC3A, APOBEC3B, APOC1, AQP1, AQP3, AR, AVPR1A, BACE2, BANK1, BASP1, C1QA, C1QC, C2orf42, C5orf46, C6orf132, CAV1, CAVIN2, CCDC6, CCDC80, CCL5, CCL8, CCND1, CCPG1, CCR7, CD14, CD163, CD19, CD247, CD27, CD274, CD3E, COXFA4L3
Column: 41467_2025_64990_MOESM1_ESM.pdf-15-ANKRD29

Genes (33): ARL14, ASCL1, ASCL2, ASCL3, ATP1B1, BAIAP2L1, BANK1, BCAS1, BMX, CA4, CCDC78, CCNA1, CCNB2, CCR7, CD14, CD163, CD19, CD1A, CD1C, CD2, CD24, CD247, CD27, CD274, CD28, CD300E, CD34, CD38, CD3D, CD3E, CD4, CD40, CD40LG
Column: 41467_2025_64990_MOESM1_ESM.pdf-15-AREG

Genes (33): AIF1, ALAS2, ALDH1A3, AMY2A, ANGPT2, ANPEP, APCDD1, APOA5, APOBEC3A, APOLD1, AQP2, AQP3, AQP8, AQP9, AR, ARFGEF3, ASCL1, ASCL3, ASPN, BAMBI, BANK1, BASP1, BBOX1, BCL2L11, BMX, BTNL9, C1orf162, C5orf46, C6orf118, C7, CFAP276, CIMIP1, COXFA4L3
Column: 41467_2025_64990_MOESM1_ESM.pdf-15-AHSP

Genes (33): APOBEC3B, APOC1, AQP1, AR, AVPR1A, BACE2, BANK1, BASP1, C1QA, C1QC, C2orf42, C5orf46, C6orf132, CAV1, CAVIN2, CCDC6, CCDC80, CCL5, CCL8, CCND1, CCPG1, CCR7, CD14, CD163, CD19, CD247, CD27, CD274, CD3E, CD3G, CD4, CD68, COXFA4L3
Column: 41467_2025_64990_MOESM1_ESM.pdf-15-APOBEC3A

Genes (33): AXL, BANK1, BAX, BCL2, BCL2L1, BCL2L11, BPIFA1, C1QC, CCL5, CCNA1, CCNB2, CCR7, CD14, CD19, CD1A, CD1C, CD2, CD247, CD27, CD274, CD28, CD3D, CD3G, CD4, CD44, CD52, CD68, CD69, CD79A, CD79B, CD86, CD8A, CIMIP1
Column: 41467_2025_64990_MOESM1_ESM.pdf-15-ATP2A3

Genes (33): ADGRA2, ADGRA3, ADGRE2, ADGRE5, ADGRF1, ADGRF3, ADGRF5, ADGRG1, ADGRG3, ADGRG5, ADGRG6, ADGRL1, ADGRL2, ADGRL4, ADGRV1, ADIPOQ, ADIRF, ADM2, AGR2, AHI1, AHR, AIF1, AKT1, ALCAM, ALOX5AP, ANGPT1, ANGPT2, ANGPTL1, ANKRD1, ANXA1, ANXA2, ANXA4, APOA1
Column: 41467_2025_64990_MOESM1_ESM.pdf-15-ACVRL1

Genes (33): CD4, CD68, CD69, CD79A, CD79B, CD80, CD83, CD86, CD8A, CD9, CD93, CDC42EP1, CDH1, CEACAM6, CEACAM8, CENPF, CLEC14A, CLEC9A, CLECL1, CLIC6, CPA3, CRISPLD2, CTH, CTLA4, CTSG, CTTN, CX3CR1, CXCL12, CXCL16, CXCL5, CXCR4, CYTIP, DAPK3
Column: 41467_2025_64990_MOESM1_ESM.pdf-16-CD3G

Genes (33): CD70, CD79A, CD80, CD86, CD8A, CD8B, CDH1, CDK1, CENPF, CFB, CFTR, CHIT1, CLDN5, CLEC10A, CLEC12A, CLEC4E, CNN1, COL5A2, COL8A1, CP, CSPG4, CSTA, CTLA4, CTSL, CTTN, CXCL10, CXCL13, CXCL5, CXCL6, CXCL9, CXCR5, CXCR6, CYP2F1
Column: 41467_2025_64990_MOESM1_ESM.pdf-16-CD68

Genes (33): CAPN8, CAV1, CAVIN1, CAVIN2, CCDC39, CCDC78, CCL19, CCL27, CCL5, CCNB2, CCR2, CCR7, CD14, CD163, CD19, CD1A, CD1C, CD1E, CD2, CD247, CD27, CD274, CD28, CD300E, CD34, CD3D, CD3E, CD4, CD5L, CD68, CD69, CD70, CD79A
Column: 41467_2025_64990_MOESM1_ESM.pdf-16-CA4

Genes (33): CD79A, CD79B, CD80, CD83, CD86, CD8A, CD9, CD93, CDC42EP1, CDH1, CEACAM6, CEACAM8, CENPF, CLEC14A, CLEC9A, CLECL1, CLIC6, CPA3, CRISPLD2, CTH, CTLA4, CTSG, CTTN, CX3CR1, CXCL12, CXCL16, CXCL5, CXCR4, CYTIP, DAPK3, DNAAF1, DNTTIP1, DPT
Column: 41467_2025_64990_MOESM1_ESM.pdf-16-CD69

Genes (33): CDH26, CDK1, CENPF, CFTR, CGA, CHAC1, CHGB, CLDN5, CPA3, CREB3L4, CRELD2, CTLA4, CTNNB1, CXCL13, CXCL14, CXCL9, CXCR4, CXCR5, DCN, DCTPP1, DDIT3, DERL3, DIRAS3, DMBT1, DNAJB9, DUOX1, EGFR, EHMT1, EMG1, EPCAM, EREG, ERLEC1, ERN2
Column: 41467_2025_64990_MOESM1_ESM.pdf-16-CD8B

Genes (33): APOD, APOE, APP, AQP3, AR, AREG, ARF1, ARG1, ARHGDIB, ARID5B, ATF3, ATG10, ATG12, ATG5, ATM, ATP5F1B, ATP5F1E, ATR, AXL, AZGP1, AZU1, B2M, B3GNT7, BAG3, BASP1, BAX, BBLN, BCL2, BCL2L1, BECN1, BEST1, BGN, BID
Column: 41467_2025_64990_MOESM1_ESM.pdf-16-APOC1

Genes (33): CYRIA, DNAAF1, DNTTIP1, DPT, DSC2, DSP, DST, DUSP2, DUSP5, EGFL7, EGFR, EIF4EBP1, ENAH, EPCAM, ERBB2, ERN1, ESM1, ESR1, FAM107B, FASN, FBLN1, FCER1A, FCER1G, FCGR3A, FGL2, FLNB, FOXA1, FOXC2, FOXP3, FSTL3, GATA3, GJB2, GLIPR1
Column: 41467_2025_64990_MOESM1_ESM.pdf-17-DMKN

Genes (33): DCLK1, DES, DGKG, DIRAS3, DMBT1, DNAJB9, DPP6, DUOX1, ECSCR, EGFR, EHF, ELF3, ENAH, EPCAM, ETV5, F3, FABP3, FAM184A, FAS, FASLG, FASN, FBN1, FCER1A, FCGR1A, FCGR3A, FCMR, FCN1, FCN3, FGFBP2, FGFR4, FKBP11, FOXI1, FOXJ1
Column: 41467_2025_64990_MOESM1_ESM.pdf-17-DAPK2

Genes (33): CD86, CD8A, CD93, CDH16, CDK1, CENPF, CFAP53, CFB, CFHR1, CFHR3, CFTR, CHGA, CLCA1, CLCA2, CLEC10A, CLEC14A, CLEC4E, CLECL1, CLIC6, CNN1, COCH, COL17A1, COL5A2, CPA3, CRHBP, CRISPLD2, CSF2RA, CSF3, CTLA4, CTSG, CTSK, CXCL10, CXCL2
Column: 41467_2025_64990_MOESM1_ESM.pdf-17-CD83

Genes (33): DSP, DST, DUSP2, DUSP5, EGFL7, EGFR, EIF4EBP1, ENAH, EPCAM, ERBB2, ERN1, ESM1, ESR1, FAM107B, FASN, FBLN1, FCER1A, FCER1G, FCGR3A, FGL2, FLNB, FOXA1, FOXC2, FOXP3, FSTL3, GATA3, GJB2, GLIPR1, GNLY, GPR183, GZMA, GZMK, HAVCR2
Column: 41467_2025_64990_MOESM1_ESM.pdf-17-DSC2

Genes (33): FASLG, FCER1A, FCER1G, FCGBP, FCGR3A, FCN1, FCN3, FGFBP2, FKBP11, FOXP3, GCLM, GKN2, GNG11, GNLY, GPR183, GSR, GZMA, GZMB, GZMK, HAVCR2, HERPUD1, HLA-DQA1, HLA-DQB1, HMGA1, HMOX1, HSPA5, HYOU1, ICAM1, IDH1, IFIT1, IFIT2, IFIT3, IL1A
Column: 41467_2025_64990_MOESM1_ESM.pdf-17-FAS

Genes (32): BIRC5, BMP1, BMP2, BMP3, BMP4, BMP5, BMP7, BMPR1A, BMPR2, BRAF, BRCA1, BST1, BST2, BTF3, BTG1, BTK, C11orf96, C1QA, C1QB, C1QC, C5AR2, CACNA1C, CALB1, CALD1, CALM1, CALM2, CALM3, CAMP, CASP3, CASP8, CASR, CAV1
Column: 41467_2025_64990_MOESM1_ESM.pdf-17-BIRC3

Genes (33): GPR183, GZMA, GZMK, HAVCR2, HMGA1, HOOK2, HOXD8, HOXD9, HPX, IGF1, IGSF6, IL2RA, IL2RG, IL3RA, IL7R, ITGAM, ITGAX, ITM2C, JUP, KARS1, KDR, KIT, KLF5, KLRB1, KLRC1, KLRD1, KLRF1, KRT14, KRT23, KRT5, KRT6B, KRT7, KRT8
Column: 41467_2025_64990_MOESM1_ESM.pdf-18-GNLY

Genes (33): FSCN1, GJA5, GKN2, GLCCI1, GLIPR2, GNG11, GPI, GPR171, GPR183, GPR34, GPX2, GZMA, GZMB, GZMK, HAVCR2, HIF1A, HIGD1B, HMGCS1, HP, HPGDS, ICA1, IGF1, IGFBP3, IL33R, IL7R, IQGAP2, IRF8, ITGAM, ITGB4, KCNK3, KDR, KIT, KLF5
Column: 41467_2025_64990_MOESM1_ESM.pdf-18-FOXP3

Genes (33): CXCL9, CXCR4, CYP1A1, CYP2A7, CYP2B6, CYP2F1, CYP3A4, CYP4B1, CYTIP, DERL3, DES, DIRAS3, DMBT1, DNAAF1, DNASE1L3, DPEP1, DPT, DST, DUSP2, ECSCR, EDN1, EDNRB, EGFL7, EGFR, EHF, ELF5, EPCAM, ERBB2, ERG, ESR1, FAS, FBLN1, FBN1
Column: 41467_2025_64990_MOESM1_ESM.pdf-18-CXCL6

Genes (33): HOXD8, HOXD9, HPX, IGF1, IGSF6, IL2RA, IL2RG, IL3RA, IL7R, ITGAM, ITGAX, ITM2C, JUP, KDR, KIT, KLF5, KLRB1, KLRC1, KLRD1, KLRF1, KRT23, KRT7, LAG3, LDHB, LGALSL, LILRA4, LPL, LPXN, LRRC15, LTB, LUM, LY86, LYPD3
Column: 41467_2025_64990_MOESM1_ESM.pdf-18-HMGA1

Genes (33): IL37, IL4R, IL7R, IRF1, ISG20, ITM2C, KDR, KIT, KLRB1, KLRC1, KRT15, KRT18, LAG3, LEF1, LGR5, LILRA4, LMAN1, LTB, LTF, LUM, MANF, MARCO, MCEMP1, MFAP5, MGST1, MKI67, MMP10, MMP12, MS4A1, MS4A7, MUC5B, MYC, MYDGF
Column: 41467_2025_64990_MOESM1_ESM.pdf-18-IL2RA

Genes (31): CCL11, CCL13, CCL15, CCL17, CCL18, CCL19, CCL2, CCL20, CCL21, CCL22, CCL26, CCL28, CCL5, CCL8, CCND1, CCR1, CCR10, CCR2, CCR5, CCR7, CCRL2, CD14, CD163, CD164, CD19, CD1C, CD2, CD209, CD22, CD24, CD27
Column: 41467_2025_64990_MOESM1_ESM.pdf-18-CCDC80

Genes (33): COXFA4L2, LARS1, LDHB, LGALSL, LILRA4, LPL, LPXN, LRRC15, LTB, LUM, LY86, LYPD3, LYZ, MAP3K8, MDM2, MKI67, MLPH, MMP1, MMP12, MMP2, MMRN2, MNDA, MRC1, MS4A1, MUC6, MYBPC1, MYH11, MYLK, MYO5B, MZB1, NARS1, NCAM1, NKG7
Column: 41467_2025_64990_MOESM1_ESM.pdf-19-LAG3

Genes (33): KLRB1, KLRC1, KLRD1, KRT15, KRT7, LAG3, LAMC3, LCK, LGALS3BP, LGR5, LGR6, LILRA4, LILRA5, LILRB2, LILRB4, LMOD1, LTBP2, LTF, LYVE1, MALL, MAP7, MARCO, MCEMP1, MEDAG, MET, MFAP5, MIS18BP1, MKI67, MMP12, MMP9, MMRN1, MPEG1, MS4A1
Column: 41467_2025_64990_MOESM1_ESM.pdf-19-KLK11

Genes (33): FCGR1A, FCGR3A, FCN1, FCN2, FGFBP1, FGFBP2, FGL2, FHL2, FKBP11, FOXA1, FOXI1, FOXJ1, FOXP3, FSTL3, FXYD2, GATA2, GATM, GCG, GDF15, GEM, GHRL, GKN2, GLIPR1, GLYATL1, GNG11, GNLY, GPC1, GPC3, GPR183, GPRC5A, GPX2, GYPA, GYPB
Column: 41467_2025_64990_MOESM1_ESM.pdf-19-FCER1A

Genes (33): COXFA4L2, MAP3K8, MDM2, MKI67, MLPH, MMP1, MMP12, MMP2, MMRN2, MNDA, MRC1, MS4A1, MUC6, MYBPC1, MYLK, MYO5B, MZB1, NCAM1, NKG7, NOSTRIN, OCIAD2, OPRPN, OXTR, PCLAF, PDCD1, PDCD1LG2, PDE4A, PDGFRA, PDGFRB, PDK4, PECAM1, PELI1, PGR
Column: 41467_2025_64990_MOESM1_ESM.pdf-19-LYZ

Genes (33): NFKB1, NHSL2, NKG7, NKX2-1, NUCB2, NUTF2, OAS2, OAS3, PAEP, PCNA, PDCD1, PDIA3, PDIA4, PDIA6, PECAM1, PGC, PIM2, PLPP5, POSTN, PRDX4, PTPRC, RACGAP1, RAMP2, RHOA, RNASE1, S100A12, SAA2, SCG2, SEC11C, SELENOS, SFRP2, SFTA2, SFTPD
Column: 41467_2025_64990_MOESM1_ESM.pdf-19-NAPSA

Genes (33): CD276, CD28, CD300A, CD33, CD34, CD36, CD37, CD38, CD3D, CD3E, CD3G, CD4, CD40, CD40LG, CD44, CD47, CD48, CD52, CD53, CD55, CD58, CD59, CD5L, CD63, CD68, CD69, CD70, CD74, CD79A, CD80, CD81, CD83, CD84
Column: 41467_2025_64990_MOESM1_ESM.pdf-19-CD274

Genes (32): OCIAD2, OPRPN, OXTR, PCLAF, PDCD1, PDCD1LG2, PDE4A, PDGFRA, PDGFRB, PDK4, PECAM1, PELI1, PGR, PIGR, PIM1, PLD4, POSTN, PPARG, PRDM1, PRF1, PTGDS, PTN, PTPRC, PTRHD1, RAB30, RAMP2, RAPGEF3, RHOH, RORC, RTKN2, RUNX1, S100A14
Column: 41467_2025_64990_MOESM1_ESM.pdf-20-NOSTRIN

Genes (33): MS4A4A, MTUS1, MUC1, MUC5B, MYC, MYH11, MYO6, MZB1, NCEH1, NFKB1, NID1, NKG7, NTN4, NTRK2, OTUD7B, P2RX1, PAMR1, PCNA, PCOLCE2, PDCD1, PDCD1LG2, PDGFRA, PDGFRB, PDPN, PEBP4, PI3, PIM1, PIM2, PLA2G2A, PLA2G4F, PLA2G7, PLN, PLVAP
Column: 41467_2025_64990_MOESM1_ESM.pdf-20-MS4A2

Genes (33): GZMB, GZMK, HAMP, HAVCR2, HEMGN, HEPACAM2, HES4, HIGD1B, HLA-DQB2, HMGCS2, HPGDS, HPX, IGF1, IGSF6, IL1R2, IL2RA, IL33R, IL3RA, IL7R, INMT, INS, IRF8, KCNK3, KCNMA1, KIT, KLK11, KLRB1, KLRC1, KLRD1, KNG1, KRT20, KRT7, LAG3
Column: 41467_2025_64990_MOESM1_ESM.pdf-20-GZMA

Genes (33): PLD4, POSTN, PPARG, PRDM1, PRF1, PTN, PTPRC, PTRHD1, RAB30, RAMP2, RAPGEF3, RHOH, RORC, RTKN2, RUNX1, SCD, SCGB2A1, SDC4, SEC11C, SEC24A, SELL, SERPINB9, SFRP1, SFRP4, SH3YL1, SLAMF1, SLAMF7, SLC25A37, SLC5A6, SMAP2, SMS, SNAI1, SOX17
Column: 41467_2025_64990_MOESM1_ESM.pdf-20-PIM1

Genes (33): NCOR2, SLC25A37, SLC25A4, SLC2A1, SLC7A11, SMAD4, SNAI1, SNAI2, SNCA, SOD2, SOX9, SPARCL1, SPCS2, SPCS3, SSR3, STAT1, STAT6, TCL1A, TGFB1, TNFRSF13C, TNFRSF17, TNFRSF9, TOP1, TOP2A, TP63, TTC19, UBE2J1, UBE2S, UCHL3, UGDH, UQCRHL, VEGFA, VPREB3
Column: 41467_2025_64990_MOESM1_ESM.pdf-20-SLC1A3

Genes (33): CD8A, CD8B, CD9, CD93, CDH1, CDH11, CDH19, CDH5, CDKN1A, CDKN3, CEACAM1, CEACAM6, CELSR1, CELSR2, CENPF, CFD, CFLAR, CHEK1, CHEK2, CHI3L1, CIDEA, CIITA, CLCF1, CLDN4, CLEC10A, CLEC12A, CLEC14A, CLEC1A, CLEC2B, CLEC2D, CLEC4A, CLEC4D, CLEC4E
Column: 41467_2025_64990_MOESM1_ESM.pdf-20-CD86

Genes (33): S100A8, SCD, SCGB2A1, SDC4, SEC11C, SEC24A, SELL, SERHL2, SERPINA3, SERPINB9, SFRP1, SFRP4, SH3YL1, SLAMF1, SLAMF7, SLC25A37, SLC5A6, SMAP2, SMS, SNAI1, SOX17, SOX18, SPIB, SQLE, SRPK1, SSTR2, STC1, SVIL, TAC1, TACSTD2, TCEAL7, TCF4, TCF7
Column: 41467_2025_64990_MOESM1_ESM.pdf-21-S100A4

Genes (33): PROX1, PTGS1, RAMP2, RARRES1, RBP4, RERGL, RETN, RGS5, RND1, RUNX3, S100A12, S100A7, S100B, SAMD3, SCEL, SEC11C, SELE, SELL, SELP, SEMA3B, SEMA3C, SERPINA3, SFRP2, SFTA2, SFTPD, SHANK3, SLC15A2, SLC18A2, SLC1A3, SLC2A1, SLC7A11, SLIT3, SMIM24
Column: 41467_2025_64990_MOESM1_ESM.pdf-21-POU2AF1

Genes (33): LGI4, LGR5, LIF, LILRA4, LILRA5, LILRB2, LILRB4, LPL, LTBP2, LY6D, LY86, LYVE1, MALL, MAMDC2, MARCO, MCEMP1, MCF2L, MDM2, MEDAG, MEF2C, MEST, MET, MFAP5, MKI67, MLANA, MLPH, MMRN1, MMRN2, MNDA, MPEG1, MRC1, MS4A1, MS4A2
Column: 41467_2025_64990_MOESM1_ESM.pdf-21-LAMP3

Genes (33): NCOR2, SPIB, SQLE, SRPK1, SSTR2, STC1, SVIL, TAC1, TACSTD2, TCEAL7, TCF4, TCF7, TCIM, TCL1A, TENT5C, TFAP2A, THAP2, TIFA, TIGIT, TIMP4, TMEM147, TNFRSF17, TOMM7, TOP2A, TPD52, TRAPPC3, TRIB1, TUBA4A, TUBB2B, UCP1, USP53, VOPP1, VWF
Column: 41467_2025_64990_MOESM1_ESM.pdf-21-SOX18

Genes (33): CLEC7A, CLOCK, CLU, CMKLR1, CNTFR, COL11A1, COL12A1, COL14A1, COL15A1, COL16A1, COL17A1, COL18A1, COL1A1, COL1A2, COL21A1, COL27A1, COL3A1, COL4A1, COL4A2, COL4A5, COL5A1, COL5A2, COL5A3, COL6A1, COL6A2, COL6A3, COL8A1, COL9A2, COL9A3, COTL1, COX4I2, CPA3, CPB1
Column: 41467_2025_64990_MOESM1_ESM.pdf-21-CLEC5A

Genes (27): NCOR2, TCL1A, TENT5C, TFAP2A, THAP2, TIFA, TIGIT, TIMP4, TMEM147, TNFRSF17, TOMM7, TOP2A, TPD52, TPSAB1, TRAF4, TRAPPC3, TRIB1, TUBA4A, TUBB2B, UCP1, USP53, VOPP1, VWF, WARS1, ZEB1, ZEB2, ZNF562
Column: 41467_2025_64990_MOESM1_ESM.pdf-22-TCIM

Genes (33): SOX9, SPDEF, SPIB, STAT4, STC1, STEAP4, SVEP1, SYK, TACSTD2, TC2N, TCL1A, THBS2, THY1, TM4SF18, TM4SF4, TMC5, TMEM100, TMPRSS2, TNFRSF13B, TNFRSF13C, TNFRSF17, TNFRSF18, TOP2A, TP63, TP73, TREM2, TRPC6, TSPAN8, UBE2C, UPK1B, UPK3B, VSIG4, VWF
Column: 41467_2025_64990_MOESM1_ESM.pdf-22-SOX2

Genes (32): MS4A6A, MYBPC1, MYC, MYH11, MYLK, MZB1, NAT8, NKG7, NPDC1, NTN4, OGN, OPRPN, PCNA, PCOLCE, PCP4, PCSK2, PDCD1, PDGFRA, PDGFRB, PDPN, PEBP4, PECAM1, PGR, PLA2G7, PLAC9, PLCG2, PLD4, PLIN4, PMP22, PPARG, PPP1R1A, PPP1R1B
Column: 41467_2025_64990_MOESM1_ESM.pdf-22-MS4A4A

Genes (32): CRP, CRYAB, CSF1, CSF1R, CSF2, CSF2RA, CSF2RB, CSF3, CSF3R, CSHL1, CSK, CSPG4, CST7, CSTB, CTLA4, CTNNB1, CTSD, CTSG, CTSW, CUZD1, CX3CL1, CX3CR1, CXCL10, CXCL12, CXCL13, CXCL14, CXCL16, CXCL17, CXCL5, CXCL8, CXCL9, CXCR1
Column: 41467_2025_64990_MOESM1_ESM.pdf-22-CRIP1

Genes (33): PRDM1, PRF1, PRG4, PROX1, PTGDS, PTN, PTPRC, PVALB, RAMP2, RAPGEF3, RBP5, RERGL, RETN, RGS16, RIDA, RND1, RTKN2, S100A1, S100A12, SCGB2A1, SCGN, SELE, SELL, SEMA3C, SERPINB2, SERPINB3, SERPINB9, SFRP2, SFRP4, SFTA2, SH2D3C, SLAMF1, SLAMF7
Column: 41467_2025_64990_MOESM1_ESM.pdf-23-PPY

Genes (32): CXCR3, CXCR4, CXCR5, CXCR6, CYP1B1, CYP2U1, CYSTM1, DCN, DDC, DDIT3, DDR1, DDR2, DHRS2, DLL1, DLL4, DMBT1, DNMT1, DNMT3A, DPP4, DPT, DST, DUSP1, DUSP2, DUSP4, DUSP5, DUSP6, EFNA1, EFNA4, EFNA5, EFNB1, EFNB2, RIGI
Column: 41467_2025_64990_MOESM1_ESM.pdf-23-CXCR2

Genes (33): SLC22A8, SLC26A2, SLC26A3, SLC4A1, SMIM24, SMYD2, SNAI1, SNCA, SNCG, SNTN, SOX17, SOX18, SOX2, SPDEF, SPI1, SPIB, SRPX, SST, STC1, STC2, STEAP4, TAC1, TAT, TBX3, TCF15, TCF4, TCIM, TCL1A, TENT5C, TFF2, TFPI, THAP2, THBS2
Column: 41467_2025_64990_MOESM1_ESM.pdf-24-SLC18A2

Genes (31): EGFR, ELANE, EMP3, ENG, ENO1, ENTPD1, EOMES, EPCAM, EPHA2, EPHA3, EPHA4, EPHA7, EPHB2, EPHB3, EPHB4, EPHB6, EPOR, ERBB2, ERBB3, ESAM, ESR1, ETS1, ETV4, ETV5, EZH2, EZR, FABP4, FABP5, FAP, FAS, FASLG
Column: 41467_2025_64990_MOESM1_ESM.pdf-24-EGF

Genes (24): PSCA, PSD3, PTEN, PTGDR2, PTGDS, PTGES, PTGES2, PTGES3, PTGIS, PTGS1, PTGS2, PTK2, PTK6, PTPRC, PTTG1, PXDN, QRFPR, RAC1, RAC2, RACK1, RAG1, RAMP1, RAMP2, RAMP3
Column: 41467_2025_64990_MOESM1_ESM.pdf-25-PSAP

Genes (20): TLR2, TLR3, TLR4, TLR5, TLR7, TLR8, TM4SF1, TNF, TNFAIP6, TNFRSF10A, TNFRSF10B, TNFRSF10D, TNFRSF11A, TNFRSF11B, TNFRSF12A, TNFRSF13B, TNFRSF14, TNFRSF17, TNFRSF18, TNFRSF19
Column: 41467_2025_64990_MOESM1_ESM.pdf-26-TLR1

Genes (11): ABL1, ABL2, ACACB, ACE, ACKR1, ACKR3, ACKR4, ACP5, ACTA2, ACTG2, LMTK1
Column: 41467_2025_64990_MOESM1_ESM.pdf-33-Gene

Paper: PMC12635344
